Paper: PMC10831774
Source: Rummagene, which extracts columns of genes from supplementary tables. Genes are given as human symbols even where the study used another organism, and not in the table's order.

Column: mmc2.xlsx-Sheet_1-Unnamed_1
Genes (495): ADAR, ADNP, AGR2, AHCTF1, AHDC1, AKAP8, AKAP8L, ALYREF, ANXA7, APEX1, API5, APTX, ARID1A, ARID1B, ARL6IP4, ASPH, ASS1, ATF1, ATN1, ATP12A, ATXN1L, BAZ1B, BAZ2A, BBX, BCAS2, BCL9L, BEND3, BOP1, BPNT1, BPTF, BRD2, BRD9, BRIX1, C11orf58, C19orf47, C5orf24, CARM1, CASZ1, CBLL1, CBX1, CCAR1, CCDC12, CCDC137, CCDC71, CCNT1, CD2BP2, CDC40, CDC5L, CDC73, CDK11A, CDK12, CDK5, CDKN1A, CDKN2AIP, CDV3, CFDP1, CHD3, CHD6, CHERP, CHMP4B, CHTF18, CHTOP, CIRBP, CIZ1, CMAS, COPRS, CPSF2, CPSF6, CPSF7, CREB1, CRTC2, CSNK2A1, CSTF2, CSTF3, CTBP1, CTBP2, CTCF, CTNNBL1, CUX1, CWC27, CXXC5, DAZAP1, DAZAP2, DCAF13, DDA1, DDB2, DDX17, DDX23, DDX24, DDX39A, DDX39B, DDX42, DDX5, DDX50, DDX52, DDX54, DEK, DHX15, DHX38, DHX9, DIDO1, DKC1, DNAJC8, DNTTIP2, DPF2, DPP3, EBNA1BP2, EEF1B2, EFTUD2, EIF4A3, ELAVL1, ELF1, EMD, ERH, ESR1, EWSR1, EXOSC10, EXOSC7, EXOSC8, FAM50A, FBL, FBRS, FBXL18, FEN1, FIP1L1, FNBP4, FOSL2, FOXA1, FOXK1, FOXK2, FOXN3, FOXP1, FTSJ3, FUBP1, FUBP3, FUS, FYTTD1, GAR1, GATAD2B, GLCCI1, GMPS, GPKOW, GRHL1, GRHL2, GSE1, GSN, GTF2E1, GTF2F2, GTF2I, GTF3C5, H1-10, H2AX, H2AZ2, H2BC12, H2BC26, HCFC1, HDAC1, HDGF, HLTF, HMG20B, HMGB1, HNRNPA0, HNRNPA1, HNRNPA2B1, HNRNPA3, HNRNPAB, HNRNPC, HNRNPCL1, HNRNPD, HNRNPF, HNRNPH1, HNRNPH2, HNRNPH3, HNRNPK, HNRNPL, HNRNPM, HNRNPR, HNRNPU, HNRNPUL1, HNRNPUL2, HP1BP3, HSPE1, HTATSF1, IGSF8, IK, ILF3, INTS12, IRF2BP2, ITSN2, IWS1, JUN, KAT8, KDM1A, KDM3B, KHDRBS1, KHSRP, KIAA1210, KIF22, KIF3C, KIN, LEMD2, LGALS1, LMNB1, LSM2, LSM3, LUC7L, LYPLA1, MACROH2A1, MAK16, MAML1, MATR3, MAX, MBD2, MBNL1, MBNL2, MCM3, MCM4, MCM5, MDC1, MED12, MED13, MED17, METTL1, METTL3, MFAP1, MICALL1, MIDEAS, MLF2, MNAT1, MORF4L1, MPG, MPHOSPH10, MRPL13, MTA1, MTA2, MTREX, MYEF2, NAB2, NAMPT, NANS, NCOA3, NCOA5, NCOR1, NCOR2, NFATC2IP, NFIB, NFIC, NKRF, NONO, NOP16, NOP58, NOSIP, NOTCH2, NPEPL1, NPM1, NRF1, NSUN2, NUCLEOLIN, NUDT21, NUMA1, NUP35, NXF1, OTUB1, PABPN1, PAF1, PAPSS1, PAPSS2, PARN, PAX9, PBRM1, PCBP1, PCBP2, PCYT1A, PDS5B, PEF1, PELP1, PGR, PHC3, PHF10, PHF14, PHF2, PLRG1, PNN, PNO1, POLDIP3, POLE4, POLR2A, POLR2B, POLR2C, PPM1G, PPP1R10, PPP1R8, PPP4R2, PQBP1, PRCC, PRKDC, PRP4K, PRPF19, PRPF31, PRPF38A, PRPF4, PRPF40A, PRPF6, PRPF8, PRR12, PRR14, PSMD4, PSME3, PSPC1, PTBP1, PTER, PTPN11, PUF60, PUS7, QKI, RAD21, RAI1, RALY, RAMAC, RAN, RAVER1, RBBP5, RBBP6, RBM10, RBM12, RBM12B, RBM15, RBM15B, RBM17, RBM26, RBM27, RBM3, RBM33, RBM39, RBM4, RBM42, RBM47, RBM4B, RBM5, RBMX, RBMXL1, RCC1, RCOR1, RFC1, RFX1, RIF1, RING1, RNF113A, RNF2, RNF40, RNMT, RNPS1, RPA1, RPL30, RPP30, RPRD1A, RPRD2, RPS6KA5, RRP12, RRP15, RRS1, RSBN1L, RSF1, RSL1D1, RSRC1, RTN4, SAE1, SAFB, SAFB2, SAP18, SARNP, SART1, SART3, SCAF1, SCAF11, SEPHS1, SETD1A, SF1, SF3A1, SF3B1, SF3B2, SFPQ, SFSWAP, SIRT1, SLC4A1AP, SLTM, SLU7, SMAD3, SMARCA2, SMARCA4, SMARCA5, SMARCC2, SMARCD2, SMARCE1, SMC1A, SMC3, SMU1, SNRNP200, SNRNP40, SNRNP70, SNRPA, SNRPD2, SNRPD3, SNRPE, SNRPF, SNW1, SON, SOX13, SP1, SP2, SPATA21, SPEN, SRBD1, SRCAP, SRP14, SRRM1, SRRM2, SRRT, SRSF1, SRSF2, SRSF3, SRSF5, SRSF7, SRSF9, SSRP1, SUGP2, SUMO2, SUPT16H, SUPT4H1, SUPT5H, SUPT6H, SURF2, SURF6, SYNCRIP, TAF15, TARDBP, TCEAL1, TCEAL2, TCF20, TFAP2C, THOC1, THRAP3, THUMPD3, TIA1, TKT, TLE3, TLK2, TMPO, TOP1, TOP2B, TOX4, TP53BP1, TPR, TRA2B, TRIM24, TSLIG3B, TSTD1, U2AF2, UBA2, UBR5, USF1, USP39, UTP14A, WAC, WBP11, WDR18, WDR70, WTAP, XRCC1, XRCC5, XRCC6, XRN2, YAP1, YJU2, YLPM1, YY1, ZC3H14, ZC3H4, ZC3H6, ZCCHC8, ZFR, ZGPAT, ZNF148, ZNF281, ZNF318, ZNF326, ZNF385A, ZNF444, ZNF512, ZNF516, ZNF592, ZNF638, ZNF687, ZNF740, ZRANB2

Column: mmc3.xlsx-Sheet1-Unnamed_1
Genes (600): ABLIM1, ACIN1, ACP1, ACTB, ACTL6A, ADNP, ADSL, AHCTF1, AHCY, AIP, AJUBA, AK1, AKAP8, AKAP8L, AKT1S1, ALKBH5, ALYREF, ANP32E, ANXA11, ANXA3, ANXA4, ANXA5, ANXA7, API5, ARID1A, ARID1B, ARPC1B, ASNS, ATF1, ATG3, ATN1, ATRX, ATXN1L, ATXN3, BAG5, BANF1, BBX, BCAR1, BCAS2, BCL9L, BCLAF1, BPTF, BRD2, BRIX1, BUD31, C11orf58, C9orf78, CACYBP, CAPRIN1, CARM1, CBLL1, CBX1, CBX8, CCDC12, CCDC137, CCDC6, CCDC86, CCNT1, CCT5, CCT7, CD2BP2, CDC37, CDC40, CDC5L, CDC73, CDH1, CDK12, CDK2, CDKN2AIP, CDV3, CHD4, CHD8, CHERP, CHLSN, CHTOP, CIC, CIRBP, CLIC1, CMAS, CNN2, COG3, COMT, COPE, COPRS, CORO1C, CPSF6, CPSF7, CREB1, CREBBP, CRIP2, CRTC2, CSDE1, CSNK2A1, CSNK2A2, CSTF1, CSTF2, CSTF3, CTBP1, CTBP2, CTNNBL1, CTNND1, CUTA, CUX1, CWC27, DAZAP1, DBNL, DCTN4, DDX1, DDX17, DDX18, DDX39A, DDX39B, DDX42, DDX46, DDX5, DDX52, DDX54, DGCR8, DHX15, DHX38, DHX9, DIDO1, DIS3, DNAJA1, DNAJA4, DNAJC8, DPF2, EEF1B2, EEF1E1, EFTUD2, EHMT2, EIF3D, EIF3E, EIF3J, EIF3K, EIF3L, EIF4A3, EIF4B, EIF5AL1, ELAVL1, ELF1, EMD, EP400, ERH, ESD, ESR1, ETF1, EWSR1, EXOSC10, EXOSC7, FAM50A, FEN1, FIP1L1, FKBP4, FMR1, FNBP4, FOSL2, FOXA1, FOXK2, FTSJ3, FUBP1, FUS, FXR1, FXR2, FYTTD1, G3BP1, GATA3, GATAD2A, GATAD2B, GCLC, GFUS, GLRX3, GMPPA, GMPS, GOLGA2, GPRC5A, GREB1, GRHL1, GRHL2, GSE1, GSN, GTF2E1, GTF2F1, GTF2F2, GTF2I, GTF3C2, GTF3C4, GTF3C5, HARS1, HCFC1, HDAC1, HGS, HLTF, HMGB1, HMOX2, HNRNPA0, HNRNPA1, HNRNPA2B1, HNRNPA3, HNRNPAB, HNRNPC, HNRNPCL1, HNRNPD, HNRNPF, HNRNPH1, HNRNPH2, HNRNPH3, HNRNPK, HNRNPL, HNRNPR, HNRNPU, HNRNPUL1, HNRNPUL2, HSPA4L, HSPH1, HTATSF1, HUWE1, IK, ILF3, IRF2BPL, IRS2, KAT6B, KAT8, KCMF1, KDM1A, KDM2A, KHDRBS1, KHSRP, KYNU, LARP7, LEMD3, LENG8, LEO1, LGALS3, LIMD1, LMNA, LMX1B, LONRF2, LPP, LSG1, LSM2, LSM3, LTA4H, LUC7L, MAEA, MAML1, MAPK1IP1L, MAPRE1, MAT2A, MATR3, MAX, MBD2, MBNL1, MCM2, MCM3, MCM4, MCM5, MCM6, MCM7, MDC1, MED12, MED13, MEMO1, MEPCE, METTL1, MFAP1, MLH1, MNAT1, MOCS3, MORC2, MSH2, MSI2, MSL1, MTA2, MYEF2, MYO6, MYOF, MYOG, MZF1, NAB2, NANS, NAP1L1, NAPG, NAT10, NCAPH, NCBP1, NCBP2, NCOA3, NCOA5, NCOR1, NCOR2, NFATC2, NFIA, NFIB, NFIC, NISCH, NKRF, NOL9, NONO, NOP2, NOSIP, NPLOC4, NRF1, NSUN2, NT5C2, NTMT1, NUDCD2, NUDT21, NUDT5, NUP133, NUP153, NUP35, OCLN, OSBPL9, OTUB1, PABPN1, PAF1, PAPSS1, PAPSS2, PARK7, PAWR, PAX9, PBRM1, PCBP2, PCMT1, PCYT1A, PDCD2, PDCD2L, PDIA4, PDLIM1, PDLIM5, PDS5A, PEBP1, PELP1, PGR, PHC3, PHF10, PHF14, PHIP, PHLDB3, PHPT1, PLRG1, PML, PMM2, PNN, PNPO, POGZ, POLDIP3, POLE4, POLR1C, POLR1G, POLR2A, POLR2C, PPA1, PPIH, PPIL4, PPM1G, PPP1CB, PPP1R11, PPP1R8, PPP2CB, PPP4C, PQBP1, PRCC, PRKAR2A, PRKCD, PRKDC, PRMT5, PRP4K, PRPF19, PRPF31, PRPF40A, PRPF6, PRR12, PRRC2C, PSMA5, PSMC2, PSMC6, PSMD10, PSMD4, PSME3, PSPC1, PTEN, PTPN11, PUS7, QKI, RABIF, RAD21, RAI1, RALY, RAMAC, RAN, RASGRF1, RAVER1, RBBP4, RBBP6, RBBP7, RBBP8, RBM10, RBM12, RBM15, RBM17, RBM19, RBM25, RBM26, RBM3, RBM33, RBM38, RBM4, RBM42, RBM47, RBM4B, RBM5, RBX1, RCC1, RCC2, RCOR1, REL, REXO4, RFX1, RING1, RNF113A, RNF2, RNF20, RNF40, RNH1, RNMT, RNPEP, RPA1, RPA2, RPL10A, RPL23A, RPLP1, RPRD1A, RPRD1B, RPRD2, RPS4X, RRP12, RRP15, RRS1, RSBN1, RSBN1L, RSRC1, RTF2, SAE1, SAFB, SAFB2, SAMD1, SAP130, SARNP, SART1, SART3, SCAF11, SDSL, SEC13, SEH1L, SF1, SF3A1, SF3A3, SF3B1, SF3B2, SFPQ, SH3GLB2, SIN3A, SIRT1, SLTM, SLU7, SMARCA2, SMARCA4, SMARCA5, SMARCD2, SMARCE1, SMC1A, SMC3, SMU1, SNAP29, SNRNP40, SNRNP70, SNRPD3, SNRPE, SNRPF, SON, SORD, SP1, SPATA22, SPATS2L, SQSTM1, SRBD1, SRI, SRP14, SRSF1, SRSF5, SRSF9, SSB, SSRP1, STAMBP, STUB1, STX16, SUB1, SUGP2, SUMO2, SUMO3, SUPT5H, SUPT6H, SURF6, SYMPK, SYNCRIP, TAF1, TAF15, TAGLN2, TARDBP, TBCB, TCEA1, TCERG1, TCF20, TCOF1, TES, TFAP2C, THEM6, THRAP3, TIA1, TIPRL, TJP1, TLE3, TMEM209, TMPO, TOMM34, TOP2B, TOX4, TP53BP1, TPD52L1, TPD52L2, TPR, TRAFD1, TRIM24, TRIM25, TRIM28, TRIM33, TRIM65, TRIP6, TSLIG3B, TTLL12, TUBA4A, TXN, U2AF2, U2SURP, UBA2, UBAP2, UBAP2L, UBTF, UGT2B7, UPF1, USP39, USP5, VBP1, VCP, VPS37C, VRK1, WAC, WARS1, WBP11, WDR18, WDR33, WDR43, WDR46, WTAP, XPC, XRCC1, XRCC6, XRN2, YAP1, YJU2, YLPM1, YTHDC1, YY1, ZBTB7B, ZC3H11A, ZC3H14, ZC3H4, ZCCHC8, ZFR, ZMYM2, ZMYND11, ZMYND8, ZNF148, ZNF207, ZNF217, ZNF219, ZNF280D, ZNF281, ZNF326, ZNF444, ZNF512B, ZNF574, ZNF638, ZNF687, ZNF703, ZNRD2, ZNRF2, ZYX

Column: mmc5.xlsx-Sheet_1-Unnamed_1
Genes (916): ACIN1, ACTL6A, ADAR, ADK, ADNP, AFF4, AHCTF1, AKAP17A, AKAP8, AKAP8L, ALDH16A1, ALG3, ALKBH5, ALYREF, ANAPC1, ANAPC7, ANKFY1, ANP32B, ANP32E, API5, APIP, ARGLU1, ARID1A, ARID1B, ARID2, ARID4A, ASF1A, ASH1L, ASH2L, ATAD2, ATN1, ATRX, ATXN1L, AURKB, BABAM1, BAG5, BAZ1A, BAZ1B, BCAS2, BCCIP, BCL9L, BCLAF1, BLOC1S3, BMP2K, BMS1, BOD1L1, BOP1, BPTF, BRCA1, BRD2, BRD3, BRD4, BRD8, BRF1, BRIP1, BRIX1, BRPF1, BTAF1, BUB3, BUD31, BYSL, C9orf78, CAND1, CBR3, CBX1, CBX4, CBX5, CBX8, CCAR1, CCDC12, CCDC86, CCDC88C, CCNB1, CCNK, CCNL1, CCNT1, CD2BP2, CDC23, CDC27, CDC40, CDC5L, CDC73, CDK11B, CDK12, CDK13, CDK7, CDK9, CEBPB, CEBPZ, CELF1, CENPB, CENPV, CEP350, CFDP1, CGGBP1, CHAF1B, CHAMP1, CHD1, CHD2, CHD3, CHD4, CHD6, CHEK2, CHERP, CHTF18, CIRBP, CIT, CLK3, CLP1, CMAS, CMSS1, CNBP, COASY, COIL, COPS4, COPS5, COPS6, CPOX, CPSF1, CPSF2, CPSF3, CPSF6, CPSF7, CREB1, CREBBP, CRNKL1, CSE1L, CSNK2A1, CSNK2B, CSTF1, CSTF2, CSTF3, CTCF, CTDSPL2, CTNNBL1, CTR9, CUL1, CUL2, CUL3, CUL4B, CWC22, CWC27, CWF19L1, CXorf38, DAZAP1, DBR1, DCAF13, DCAF8, DDB1, DDB2, DDX1, DDX17, DDX18, DDX19A, DDX21, DDX23, DDX24, DDX27, DDX31, DDX39A, DDX39B, DDX41, DDX42, DDX46, DDX47, DDX5, DDX50, DDX52, DDX54, DDX55, DDX56, DDX59, DEK, DHX15, DHX16, DHX38, DHX40, DHX9, DIDO1, DIMT1, DIS3, DKC1, DNAJB12, DNAJC8, DNAJC9, DNMT1, DNMT3A, DNPEP, DNTTIP1, DNTTIP2, DPF2, DPY30, DSCC1, EAPP, EBNA1BP2, ECI2, EFTUD2, EHMT1, EHMT2, EIF2B2, EIF4A3, ELAPOR1, ELAVL1, ELF1, EP400, ERCC3, ERH, ESR1, ESRP1, ESRP2, EVL, EWSR1, EXOSC10, EXOSC2, EXOSC3, EXOSC5, EXOSC7, EXOSC8, EXOSC9, EYA3, FAF1, FAM50A, FANCD2, FANCI, FBL, FEN1, FIP1L1, FKBP5, FNBP4, FOXA1, FOXK1, FRG1, FTSJ3, FUBP1, FUBP3, FUS, GABPA, GAR1, GATA3, GATAD2A, GATAD2B, GGA2, GLG1, GLYR1, GMPS, GNL3, GOLGA2, GPATCH4, GPATCH8, GREB1, GRHL2, GTF2B, GTF2E2, GTF2F1, GTF2F2, GTF2H1, GTF2I, GTF3C1, GTF3C2, GTF3C3, GTF3C4, GTF3C5, GTPBP4, GTSE1, H1-0, H1-10, H1-3, H2AC21, H2AX, H2AZ2, H3-7, HAT1, HCFC1, HDAC1, HDAC2, HDGF, HEATR1, HELLS, HERC1, HERC2, HEXIM1, HLTF, HMGB1, HMGB2, HMGB3, HMGN1, HNRNPA0, HNRNPA1, HNRNPA2B1, HNRNPA3, HNRNPAB, HNRNPC, HNRNPD, HNRNPF, HNRNPH1, HNRNPH2, HNRNPH3, HNRNPK, HNRNPL, HNRNPM, HNRNPR, HNRNPU, HNRNPUL1, HNRNPUL2, HP1BP3, HSF1, HSPA4, HSPA4L, HTATSF1, HUWE1, IK, ILF2, ILF3, ILKAP, ING1, INTS1, INTS10, INTS12, INTS3, INTS5, IPO7, IRF2BP1, IRF2BP2, IRF2BPL, JUNB, KAT7, KDM1A, KDM2A, KDM3B, KHDRBS1, KHSRP, KIF15, KIF20A, KIF22, KIF23, KIF2A, KIF2C, KIF4A, KIFC1, KPNA1, KPNA3, KPNA6, KRI1, KRR1, KRT24, LACTB2, LARP7, LAS1L, LBR, LCLAT1, LEMD3, LEO1, LIG1, LIG3, LIMS1, LMNA, LMNB1, LMNB2, LRRC41, LSM2, LTA4H, LUC7L, LUC7L2, LUC7L3, LYAR, MACROH2A1, MACROH2A2, MAGOH, MAPK9, MAT2B, MATR3, MAZ, MBD2, MBD3, MBNL1, MCM2, MCM3, MCM4, MCM5, MCM6, MCM7, MCMBP, MDC1, MDN1, MECP2, MED1, MED12, MED14, MED16, MED17, MED23, MEN1, MEPCE, METTL1, METTL14, METTL3, MFAP1, MIDEAS, MKI67, MLH1, MLPH, MNAT1, MORC2, MORF4L1, MPG, MPHOSPH8, MRPL53, MRPS11, MRTO4, MSH2, MSH3, MSH6, MTA1, MTA2, MYBBP1A, MYO5B, NACC1, NAF1, NANS, NASP, NAT10, NBAS, NBN, NCBP1, NCOA3, NCOR1, NCOR2, NDUFS5, NEMF, NFATC2IP, NFIA, NFIC, NHP2, NIP7, NIPBL, NKRF, NOC2L, NOC3L, NOC4L, NOL10, NOL11, NOL6, NOLC1, NONO, NOP14, NOP16, NOP2, NOP56, NOP58, NOSIP, NPEPL1, NPM1, NPM3, NSUN2, NSUN5, NT5DC1, NTPCR, NUCKS1, NUCLEOLIN, NUDCD1, NUDT21, NUMA1, NUP107, NUP133, NUP153, NUP155, NUP160, NUP205, NUP50, NUP85, NUP93, NUP98, NUSAP1, NVL, NXF1, OGFOD1, OGFR, OGT, ORC2, ORC5, OSBPL2, PABPN1, PAF1, PAK4, PAPOLA, PAPSS1, PARN, PARP1, PARP2, PBRM1, PCID2, PCNA, PCNT, PCYT1A, PDCD11, PDCD4, PDS5A, PDS5B, PELP1, PES1, PFKFB2, PGR, PHAX, PHF10, PHF14, PHF2, PHF3, PHF5A, PHF6, PHIP, PHKB, PIGT, PLRG1, PML, PNKP, PNN, POGZ, POLA1, POLD1, POLD3, POLDIP3, POLR1D, POLR1E, POLR2A, POLR2B, POLR2D, POLR2E, POLR2G, POLR2H, POM121C, POP1, PPHLN1, PPIE, PPIG, PPIL2, PPIL4, PPIP5K2, PPM1G, PPP1CA, PPP1CC, PPP1R10, PPP1R8, PPP4C, PPP4R2, PQBP1, PRC1, PRCC, PRIM2, PRKDC, PRMT1, PRMT6, PRP4K, PRPF18, PRPF19, PRPF3, PRPF31, PRPF38A, PRPF4, PRPF40A, PRPF6, PRPF8, PSIP1, PSMD7, PSME3, PSME3IP1, PSPC1, PTBP1, PTPN2, PUS7, QKI, QRICH1, QSER1, RACGAP1, RAD50, RAD51C, RAI1, RALY, RANBP2, RAVER1, RB1, RBBP4, RBBP5, RBBP6, RBBP7, RBM10, RBM12, RBM15, RBM17, RBM19, RBM22, RBM25, RBM26, RBM27, RBM28, RBM33, RBM34, RBM39, RBM4, RBM42, RBM5, RBM6, RBMX, RBMXL1, RCC1, RCC2, RCL1, RCOR1, RECQL, RECQL5, REPIN1, REXO4, RFC1, RFC2, RFC4, RFC5, RFX1, RIF1, RING1, RNF113A, RNF20, RNF214, RNF220, RNF40, RNGTT, RNH1, RNMT, RNPS1, RO60, RPA1, RPA2, RPF2, RPL36, RPL37, RPRD1B, RPRD2, RPS19BP1, RREB1, RRP1, RRP12, RRP15, RRP1B, RRP8, RRP9, RSF1, RSL1D1, RSRC2, RTCA, RTF1, RTF2, RUVBL2, S100A13, S100A6, SAAL1, SAE1, SAFB, SAFB2, SAMD1, SAMHD1, SAP130, SAP18, SAP30, SAP30BP, SARNP, SART1, SART3, SCAF11, SCAF8, SDAD1, SEC62, SEH1L, SELENBP1, SENP3, SET, SETD1A, SETDB1, SF1, SF3A1, SF3A2, SF3A3, SF3B1, SF3B2, SF3B3, SF3B4, SFPQ, SFSWAP, SGPP1, SHARPIN, SHCBP1, SIN3A, SIRT1, SKP1, SLC39A7, SLC4A1AP, SLTM, SMARCA4, SMARCA5, SMARCB1, SMARCC1, SMARCC2, SMARCD2, SMARCE1, SMC1A, SMC3, SMCHD1, SMNDC1, SMPD4, SMU1, SMYD3, SNRNP200, SNRNP40, SNRNP70, SNRPA, SNRPA1, SNRPB, SNRPC, SNRPD2, SNRPD3, SNRPE, SNW1, SON, SOX4, SP1, SPEN, SRBD1, SRCAP, SREK1, SRP14, SRR, SRRM2, SRRT, SRSF1, SRSF11, SRSF2, SRSF3, SRSF4, SRSF5, SRSF6, SRSF7, SRSF9, SS18, SSB, SSRP1, SSU72, STAG1, STAG2, STEEP1, STRBP, SUB1, SUGP1, SUGP2, SUMO1, SUN1, SUN2, SUPT16H, SUPT4H1, SUPT5H, SUPT6H, SUZ12, SYNE1, TACC2, TAF1, TAF15, TAF6, TAF9B, TALDO1, TARDBP, TASOR, TASOR2, TBL1XR1, TCEA1, TCEAL4, TCERG1, TCF20, TCF3, TCOF1, TDG, TDP1, TERF2IP, TEX10, THOC1, THOC2, THOC3, THOC5, THOC6, THOP1, THRAP3, THUMPD1, TIMELESS, TKT, TLE3, TLK1, TLK2, TMA16, TMEM109, TMEM214, TMPO, TNPO1, TNPO3, TOE1, TOP1, TOP2A, TOP2B, TOX4, TP53BP1, TPR, TPX2, TRA2A, TRA2B, TRAPPC4, TRAPPC9, TRIM24, TRIM27, TRIM28, TRIM33, TRIM37, TRMT1, TRMT1L, TRMT6, TRNAU1AP, TRPS1, TRUB1, TSLIG3B, TSR1, TTC39A, TUBGCP6, U2AF2, U2SURP, UBA1, UBA2, UBE3A, UBLCP1, UBN1, UBR7, UBTF, UBXN7, UHRF1, UIMC1, UNK, UQCRH, USP13, USP3, USP36, USP39, USP5, USP6NL, USP7, UTP14A, UTP15, UTP18, UTP23, UTP3, VEZF1, VPS72, VRK1, WAC, WBP11, WDHD1, WDR12, WDR18, WDR3, WDR33, WDR43, WDR46, WDR5, WDR75, WIPF2, WRNIP1, WTAP, XPC, XPO1, XPO4, XPO5, XPO6, XPOT, XRCC1, XRCC4, XRCC5, XRCC6, XRN2, YLPM1, YTHDC1, YY1, ZBTB11, ZC3H11A, ZC3H13, ZC3H14, ZC3H18, ZC3H4, ZCCHC8, ZFR, ZFX, ZHX2, ZKSCAN1, ZMAT2, ZMIZ1, ZMYM2, ZMYM3, ZMYND8, ZNF146, ZNF148, ZNF207, ZNF217, ZNF24, ZNF280C, ZNF281, ZNF326, ZNF384, ZNF512, ZNF512B, ZNF592, ZNF609, ZNF638, ZNF703, ZNF768, ZNF92, ZRANB2

Column: mmc6.xlsx-Supplementary_Table_5A-Unnamed_1
Genes (433): ACIN1, ACTL6A, ADAR, ADNP, AHCTF1, AKAP8, AKAP8L, ALKBH5, ALYREF, ANP32E, API5, ARID1A, ARID1B, ATN1, ATRX, ATXN1L, BAG5, BAZ1B, BCAS2, BCL9L, BCLAF1, BOP1, BPTF, BRD2, BRIX1, BUD31, C9orf78, CBX1, CBX8, CCAR1, CCDC12, CCDC86, CCNT1, CD2BP2, CDC40, CDC5L, CDC73, CDK12, CFDP1, CHD3, CHD4, CHD6, CHERP, CHTF18, CIRBP, CMAS, CPSF2, CPSF6, CPSF7, CREB1, CREBBP, CSNK2A1, CSTF1, CSTF2, CSTF3, CTCF, CTNNBL1, CWC27, DAZAP1, DCAF13, DDB2, DDX1, DDX17, DDX18, DDX23, DDX24, DDX39A, DDX39B, DDX42, DDX46, DDX5, DDX50, DDX52, DDX54, DEK, DHX15, DHX38, DHX9, DIDO1, DIS3, DKC1, DNAJC8, DNTTIP2, DPF2, EBNA1BP2, EFTUD2, EHMT2, EIF4A3, ELAVL1, ELF1, EP400, ERH, ESR1, EWSR1, EXOSC10, EXOSC7, EXOSC8, FAM50A, FBL, FEN1, FIP1L1, FNBP4, FOXA1, FOXK1, FTSJ3, FUBP1, FUBP3, FUS, GAR1, GATA3, GATAD2A, GATAD2B, GMPS, GOLGA2, GREB1, GRHL2, GTF2F1, GTF2F2, GTF2I, GTF3C2, GTF3C4, GTF3C5, H1-10, H2AX, H2AZ2, HCFC1, HDAC1, HDGF, HLTF, HMGB1, HNRNPA0, HNRNPA1, HNRNPA2B1, HNRNPA3, HNRNPAB, HNRNPC, HNRNPD, HNRNPF, HNRNPH1, HNRNPH2, HNRNPH3, HNRNPK, HNRNPL, HNRNPM, HNRNPR, HNRNPU, HNRNPUL1, HNRNPUL2, HP1BP3, HSPA4L, HTATSF1, HUWE1, IK, ILF3, INTS12, IRF2BP2, IRF2BPL, KDM1A, KDM2A, KDM3B, KHDRBS1, KHSRP, KIF22, LARP7, LEMD3, LEO1, LMNA, LMNB1, LSM2, LTA4H, LUC7L, MACROH2A1, MATR3, MBD2, MBNL1, MCM2, MCM3, MCM4, MCM5, MCM6, MCM7, MDC1, MED12, MED17, MEPCE, METTL1, METTL3, MFAP1, MIDEAS, MLH1, MNAT1, MORC2, MORF4L1, MPG, MSH2, MTA1, MTA2, NANS, NAT10, NCBP1, NCOA3, NCOR1, NCOR2, NFATC2IP, NFIA, NFIC, NKRF, NONO, NOP16, NOP2, NOP58, NOSIP, NPEPL1, NPM1, NSUN2, NUCLEOLIN, NUDT21, NUMA1, NUP133, NUP153, NXF1, PABPN1, PAF1, PAPSS1, PARN, PBRM1, PCYT1A, PDS5A, PDS5B, PELP1, PGR, PHF10, PHF14, PHF2, PHIP, PLRG1, PML, PNN, POGZ, POLDIP3, POLR2A, POLR2B, PPIL4, PPM1G, PPP1R10, PPP1R8, PPP4C, PPP4R2, PQBP1, PRCC, PRKDC, PRP4K, PRPF19, PRPF31, PRPF38A, PRPF4, PRPF40A, PRPF6, PRPF8, PSME3, PSPC1, PTBP1, PUS7, QKI, RAI1, RALY, RAVER1, RBBP4, RBBP5, RBBP6, RBBP7, RBM10, RBM12, RBM15, RBM17, RBM19, RBM25, RBM26, RBM27, RBM33, RBM39, RBM4, RBM42, RBM5, RBMX, RBMXL1, RCC1, RCC2, RCOR1, REXO4, RFC1, RFX1, RIF1, RING1, RNF113A, RNF20, RNF40, RNH1, RNMT, RNPS1, RPA1, RPA2, RPRD1B, RPRD2, RRP12, RRP15, RSF1, RSL1D1, RTF2, SAE1, SAFB, SAFB2, SAMD1, SAP130, SAP18, SARNP, SART1, SART3, SCAF11, SEH1L, SETD1A, SF1, SF3A1, SF3A3, SF3B1, SF3B2, SFPQ, SFSWAP, SIN3A, SIRT1, SLC4A1AP, SLTM, SMARCA4, SMARCA5, SMARCC2, SMARCD2, SMARCE1, SMC1A, SMC3, SMU1, SNRNP200, SNRNP40, SNRNP70, SNRPA, SNRPD2, SNRPD3, SNRPE, SNW1, SON, SP1, SPEN, SRBD1, SRCAP, SRP14, SRRM2, SRRT, SRSF1, SRSF2, SRSF3, SRSF5, SRSF7, SRSF9, SSB, SSRP1, SUB1, SUGP2, SUPT16H, SUPT4H1, SUPT5H, SUPT6H, TAF1, TAF15, TARDBP, TCEA1, TCERG1, TCF20, TCOF1, THOC1, THRAP3, TKT, TLE3, TLK2, TOP1, TOP2B, TOX4, TP53BP1, TPR, TRA2B, TRIM24, TRIM28, TRIM33, TSLIG3B, U2AF2, U2SURP, UBA2, UBTF, USP39, USP5, UTP14A, VRK1, WAC, WBP11, WDR18, WDR33, WDR43, WDR46, WTAP, XPC, XRCC1, XRCC5, XRCC6, XRN2, YLPM1, YTHDC1, YY1, ZC3H11A, ZC3H14, ZC3H4, ZCCHC8, ZFR, ZMYM2, ZMYND8, ZNF148, ZNF207, ZNF217, ZNF281, ZNF326, ZNF512, ZNF512B, ZNF592, ZNF638, ZNF703, ZRANB2

Column: mmc6.xlsx-Supplementary_Table_5B-Unnamed_1
Genes (97): ACTL6A, ARID1A, ARID1B, CARM1, CBX8, CCNT1, CDC73, CHD3, CHD4, COPRS, CREB1, CREBBP, CTBP1, DDX17, DDX5, EHMT2, EP400, ESR1, FOXA1, GATA3, GATAD2A, GATAD2B, GREB1, GTF2F1, GTF2F2, HCFC1, HDAC1, HLTF, HNRNPC, HNRNPK, KAT8, KDM1A, KDM2A, KDM3B, KMT2A, KMT2C, LEO1, MDC1, MORF4L1, MTA1, MTA2, NCOA3, NCOR1, NCOR2, NOP58, NPM1, NSD3, NUP133, NUP153, NUP35, PAF1, PBRM1, PGR, PHC3, PHF2, PML, POLR2A, POLR2B, POLR2C, PRKDC, RAD21, RBBP4, RBBP5, RBBP7, RCOR1, RING1, RNF2, RNF20, RNF40, SAE1, SAFB, SAP130, SAP18, SEH1L, SETD1A, SIN3A, SMARCA2, SMARCA4, SMARCC2, SMARCD2, SMARCE1, SMC1A, SMC3, SUMO2, TFAP2C, TLE3, TOP1, TOP2B, TP53BP1, TPR, TRIM28, UBA2, USP5, WAC, XPC, YY1, ZNF217

Column: mmc6.xlsx-Supplementary_Table_5C-Unnamed_1
Genes (82): ACTL6A, ARID1A, ARID1B, CBX8, CCNT1, CDC73, CHD3, CHD4, CREB1, CREBBP, DDX17, DDX5, EHMT2, EP400, ESR1, FOXA1, GATA3, GATAD2A, GATAD2B, GREB1, GTF2F1, GTF2F2, HCFC1, HDAC1, HLTF, HNRNPC, HNRNPK, KDM1A, KDM2A, KDM3B, LEO1, MDC1, MORF4L1, MTA1, MTA2, NCOA3, NCOR1, NCOR2, NOP58, NPM1, NUP133, NUP153, PAF1, PBRM1, PGR, PHF2, PML, POLR2A, POLR2B, PRKDC, RBBP4, RBBP5, RBBP7, RCOR1, RING1, RNF20, RNF40, SAE1, SAFB, SAP130, SAP18, SEH1L, SETD1A, SIN3A, SMARCA4, SMARCC2, SMARCD2, SMARCE1, SMC1A, SMC3, TLE3, TOP1, TOP2B, TP53BP1, TPR, TRIM28, UBA2, USP5, WAC, XPC, YY1, ZNF217
